Source: Rummagene, which extracts columns of genes from supplementary tables. Genes are given as human symbols even where the study used another organism, and not in the table's order.

Genes (7): DLL3, FOLH1, GRPR, MC1R, PTPRC, SSTR2, TACR1
Column: 259_2025_Article_7390.nxml-Table_2-Target

Paper: PMC12660367
